Gene lists read by software from the paper's tables and supplementary files (Rummagene). Names were converted to human gene symbols, whatever the organism studied; row order is not kept.

Genes (7): CACNA1C, CACNB2, CASQ2, DSP, JUP, RYR2, SCN5A
Column: pone.0200756.s005.docx-0-Gene
Caption: of the 24 genes detected 20 common and uncommon variants in 16 patients (34.04%) (**S5 Table**)  Variants of uncertain significance.(DOCX)  Click here for additional data file

Paper: PMC6051653
